Paper: PMC9090840
Source: Rummagene, which extracts columns of genes from supplementary tables. Genes are given as human symbols even where the study used another organism, and not in the table's order.

Column: 42003_2022_3375_MOESM14_ESM.xlsx-Sheet1-Unnamed_1
Caption: somatic genomes of sea lamprey (16 vs. 15 duplicates, respectively) and hagfish (Supplementary Data **11**)  Supplementary Data 11
Genes (18): A1CF BIRC3 CDC20 CEP41 HLA-C HNRNPL HYKK KCNA3 LPAR1 LRRN1 MAD2L1BP MCL1 MSH4 RBM46 RPL37A SPOP ZNF287 ZNF79

Column: 42003_2022_3375_MOESM13_ESM.xlsx-Supp_table_11-Unnamed_14
Caption: only 20 had an average gene count >50 post-PGR and 18 pre-PGR (Supplementary Data **10**)  Supplementary Data 10
Genes (37): B4GALT1 BIRC2 BIRC3 BIRC7 CADM2 CCNJ CDC20 CEP41 COP1 CTNND1 DACH1 ENAH FAT1 HLA-C HNRNPL HYKK LRRN1 LSM14A MCL1 MSH4 MYCN NECTIN1 NECTIN4 PPM1D PTPRF RBM46 RPL37A SAE1 SPOP SPOPL WNT5A WNT5B WNT7B YTHDC2 ZFP2 ZNF2 ZNF664

Column: 42003_2022_3375_MOESM12_ESM.xlsx-Supp_table_5-Unnamed_7; 42003_2022_3375_MOESM5_ESM.xlsx-Sheet1-Unnamed_6
Caption: the pooled sum of transcripts expressed at any female stage (Fig. 2d, Supplementary Data **9**)  Supplementary Data 9
Genes (101): A1CF B4GALT1 BCAM BIRC2 BIRC3 BIRC7 CADM2 CADM3 CCNJ CDC20 CEL CEP41 COBL COP1 CTNND1 CXADR DACH1 DNAI4 DYNC1H1 ENAH EP400 EPHA3 FAT1 FAT3 FGFR3 FIGLA GTF2IRD2 HFM1 HLA-C HNRNPL HYKK JAG2 LPAR1 LRRN1 LSM14A MAD2L1BP MCL1 MDM2 MDM4 MSH4 MYCN NAIP NECTIN1 NECTIN4 NFASC NLRC3 NRCAM PJA1 PPM1D PPT2 PTPRF RBM46 RPL37A RSPO3 SAE1 SLC29A1 SPOP SPOPL SYCP1 WNT5A WNT5B WNT7B YTHDC2 ZFP2 ZNF112 ZNF16 ZNF177 ZNF180 ZNF182 ZNF2 ZNF227 ZNF233 ZNF235 ZNF248 ZNF253 ZNF263 ZNF285 ZNF287 ZNF3 ZNF391 ZNF440 ZNF473 ZNF501 ZNF544 ZNF554 ZNF572 ZNF596 ZNF606 ZNF624 ZNF658 ZNF664 ZNF768 ZNF782 ZNF79 ZNF836 ZNF84 ZNF875 ZNF879 ZNF91 ZNF92 ZSCAN2

Column: 42003_2022_3375_MOESM11_ESM.xlsx-Sheet1-Unnamed_5
Caption: in the GSR relative to the somatic genome (Fig. 2c, Supplementary Data 7 and **8**)  Supplementary Data 8
Genes (495): A1CF ABCC8 ACMSD ACOD1 ACSM3 ADAMTS12 ADAMTS17 ADCY1 ADRB1 AGRN AHR AHRR AK9 ALDH1L2 AMDHD1 AMN ANK2 ANKAR ANKRD31 ANKRD42 ANO5 ANTKMT APOB AQP3 ARSI AS3MT ASAH2 ATP1B1 ATRN B4GALT1 BATF BCAM BCL11A BDH1 BIRC2 BIRC3 BIRC7 BLNK BMAL1 BOLL BRI3 C1QTNF4 C3AR1 CADM2 CALB2 CAMKMT CCDC78 CCDC89 CCL4 CCNJ CD209 CD22 CD63 CD93 CDCP2 CDH11 CDHR4 CDKL4 CEBPE CEL CFAP144 CFAP43 CFAP52 CFAP58 CFAP61 CFAP65 CISH CLCNKB CLTRN CMPK2 CNGB1 CNTD1 CNTFR COBL COL6A1 COL6A2 CPNE8 CPXM2 CRHR2 CRLF1 CRLF3 CRYZ CSF1R CTNND1 CTSA CXADR CXCL12 CXCR1 DAB1 DAPK2 DAPP1 DCDC2 DENND2B DGKB DGKI DIO3 DIPK2B DIXDC1 DMRT1 DNAH3 DNAH6 DNAH9 DNAI4 DOCK1 DPEP1 DPP10 DPP6 DRC1 DRC11 DSCAM DYNC1H1 DYRK2 DYRK4 DZIP1L DZIP3 ECE1 EFCAB6 EFEMP2 EHF ENAH ENDOD1 ENPP2 ENPP3 EPHA4 EPPK1 EPS8 EPYC ESRRG EYA1 FABP1 FAT1 FAT3 FBLN2 FBXL7 FBXO36 FBXO47 FDX1 FEN1 FFAR2 FGF8 FGFR3 FHDC1 FHOD3 FLI1 FLNC FLRT3 FLT1 FMNL3 FN1 FNDC1 FOXC2 FOXF1 FREM2 FRMD6 FRZB FSD2 FZD10 FZD4 G6PC1 GATA4 GATA5 GEM GGT1 GHRL GJA3 GLP1R GLRA3 GNAI1 GNAO1 GP1BB GP9 GPR20 GPX3 GREM2 GRIA4 GRIK5 GRM3 GRN GSG1L GSTT1 GTF2IRD2 GUCY1B1 GUCY2C GULP1 HAAO HAO1 HAPLN3 HCK HEBP2 HEG1 HELT HES1 HFM1 HHATL HHIPL1 HLX HNF1B HNF4A HNRNPL HNRNPM HPD HPS6 HSPA9 HYKK IFI27 IGF2 IGFBP5 ILDR2 INHA INHBB IQUB IRF2BP2 IRS1 KAZALD1 KCNF1 KCNJ1 KCNQ5 KERA KIT KLF15 KRT8 LAMA2 LAT2 LCT LEAP2 LECT2 LGMN LGR5 LIAT1 LITAF LIX1L LMCD1 LMX1B LRFN4 LRP2 LRP4 LRRC17 LRRC3 LRRC32 LRRN1 LSM14A LUM LYL1 LYPD6 LYVE1 M1AP MAD2L1BP MAF MAG MAPK8IP1 MAPT MASP1 MATN4 MCL1 MDFIC MDM2 MDM4 MED22 MEF2A MEIOB MEIOC MEIS1 MGA MIOX MLXIP MMEL1 MMP16 MMP17 MMP19 MMP2 MMP21 MMRN1 MOXD1 MPL MSH4 MSH5 MSTN MUC1 MUC2 MUC3A MYB MYCN MYH4 MYH7 MYO19 MYO1C MYO1E NAB2 NBL1 NECTIN3 NEFH NEK1 NETO1 NEURL1 NFASC NOVA1 NPR1 NPSR1 NRCAM NRG4 NSMF NXPH2 OBSCN OBSL1 ODAD3 OTOL1 PARVG PAX2 PCDH15 PCDH18 PCSK5 PER1 PGBD4 PGS1 PHYHD1 PI16 PIF1 PIK3CG PIMREG PIPOX PLA1A PLB1 PLCG1 PLD3 PLEC PLEK PLEKHS1 PLOD1 PLPP3 PLS3 PLXND1 PMEL POLR2B POSTN PPM1D PPM1L PROP1 PRSS16 PTN PTPRB PTPRC PTPRD PTPRF PTPRO PTX3 PXDN PYROXD2 RAD50 RALYL RAPH1 RASD1 RASGRP3 RASL11A RASSF9 RBM46 RBM47 RDH12 RERG RGL1 RGS20 RGS4 RGS9 RIMS2 RLBP1 ROBO2 RPTN RRBP1 RSPO3 RUNX1 SAE1 SAXO2 SCPEP1 SELENOP SELL SHH SLA2 SLC10A1 SLC15A2 SLC15A4 SLC23A3 SLC25A27 SLC3A1 SLC47A1 SLC51A SLC5A9 SMAD6 SNCAIP SNTG2 SNX5 SOAT1 SOD3 SPARC SPATA17 SPEG SPMIP10 SPOP SPOPL SPTBN1 STAR STC2 STMN2 STOM STON2 SUGCT SULF1 SULT1B1 SVEP1 SYCP1 SYCP3 SYNPR TAMALIN TCF12 TCF21 TCF23 TEKT4 TENM4 TEX14 TEX47 TGFB2 THBS2 THBS3 TLR2 TLR6 TMEM171 TMEM72 TMTC1 TNFAIP6 TNIP2 TNNI1 TOM1L2 TPM4 TRAF3IP2 TRIM9 TRPC5 TSSK6 TTC21B TTC29 TTC6 TTN UBASH3B UCP2 UNC93A UROC1 VAT1L VAV3 VCAN VEGFA VTI1A VWA8 VWDE WAS WDR7 WNT10A WNT5B WNT7B WNT9A WT1 YRDC YTHDC2 ZAN ZBED1 ZEB2 ZFP2 ZMYND10 ZNF112 ZNF16 ZNF180 ZNF2 ZNF227 ZNF248 ZNF263 ZNF285 ZNF287 ZNF3 ZNF391 ZNF440 ZNF501 ZNF544 ZNF554 ZNF572 ZNF596 ZNF606 ZNF624 ZNF658 ZNF664 ZNF768 ZNF782 ZNF79 ZNF836 ZNF84 ZNF879 ZNF91 ZNF92 ZNFX1 ZSCAN2

Column: 42003_2022_3375_MOESM6_ESM.xlsx-Sheet1-Supplementary_Data_3_Number_of_somatic_and_germline_paralogues_of_GSG_in_the_genome_and_their_expression
Caption: of the sea lamprey germline genome (available at SIMRbase), Smith et al. (2018) identified ~1**3**  Supplementary Data 3
Genes (100): A1CF B4GALT1 BCAM BIRC2 BIRC3 BIRC7 CADM2 CADM3 CCNJ CDC20 CEL CEP41 COBL COP1 CTNND1 CXADR DACH1 DNAI4 DYNC1H1 ENAH EP400 EPHA3 FAT1 FAT3 FGFR3 FIGLA GTF2IRD2 HFM1 HLA-C HNRNPL HYKK JAG2 LPAR1 LRRN1 LSM14A MAD2L1BP MCL1 MDM2 MDM4 MSH4 MYCN NAIP NECTIN1 NECTIN4 NFASC NLRC3 NRCAM PJA1 PPM1D PPT2 PTPRF RBM46 RPL37A RSPO3 SAE1 SLC29A1 SPOP SYCP1 WNT5A WNT5B WNT7B YTHDC2 ZFP2 ZNF112 ZNF16 ZNF177 ZNF180 ZNF182 ZNF2 ZNF227 ZNF233 ZNF235 ZNF248 ZNF253 ZNF263 ZNF285 ZNF287 ZNF3 ZNF391 ZNF440 ZNF473 ZNF501 ZNF544 ZNF554 ZNF572 ZNF596 ZNF606 ZNF624 ZNF658 ZNF664 ZNF768 ZNF782 ZNF79 ZNF836 ZNF84 ZNF875 ZNF879 ZNF91 ZNF92 ZSCAN2

Column: 42003_2022_3375_MOESM9_ESM.xlsx-somatic_paralogue_detail-Unnamed_5
Caption: We observed that many of the GSGs had duplicated copies: of the 1**6**  Supplementary Data 6
Genes (50): A1CF BCAM BIRC3 CADM2 CCNJ CEL CEP41 COBL COP1 DACH1 DNAI4 DYNC1H1 ENAH EP400 FAT1 FGFR3 FIGLA HNRNPL HYKK JAG2 LRRN1 MCL1 MDM2 MDM4 MYCN NECTIN1 NECTIN4 NLRC3 NRCAM PPM1D PPT2 PTPRF RBM46 RPL37A RSPO3 SAE1 SPOP SYCP1 WNT5A WNT5B WNT7B YTHDC2 ZFP2 ZNF16 ZNF3 ZNF79 ZNF84 ZNF875 ZNF91 ZNF92
